Paper: PMC12753922
Source: Rummagene, which extracts columns of genes from supplementary tables. Genes are given as human symbols even where the study used another organism, and not in the table's order.

Column: Table1.docx-0-Gene_name
Genes (30): ABL1, AKT2, APC, ARID1B, BRCA1, CARD11, CHEK1, CHEK2, CREBBP, CTNNB1, CUL3, DICER1, DNMT1, EGFR, FGFR3, HMCN1, LYN, MAP3K13, MITF, MYC, NOTCH4, PALB2, PTCH1, PTPRD, RARA, RB1, SETD2, TBX3, TP53, TSHR
